Paper: PMC10295144
Source: Rummagene, which extracts columns of genes from supplementary tables. Genes are given as human symbols even where the study used another organism, and not in the table's order.

Column: biomedicines-11-01578.pdf-0-Unnamed_1
Genes (5): PIK3CA, BRAF, BRCA2, EGFR, ESR1
